Paper: PMC11743796 (part 5 of 5)
Gene lists read by software from the paper's tables and supplementary files (Rummagene). Names were converted to human gene symbols, whatever the organism studied; row order is not kept.

Column: 41420_2025_2295_MOESM5_ESM.xlsx-aged_LPS_BV-2_vs_human_downreg-mouse
Genes (2386): ANKRD13B, PCMTD2, TIPIN, CHTF18, CARD14, ENTPD5, SNX15, NAAA, SMPD2, NMRK1, METTL9, FAM222A, BBS5, RNF8, KIFC2, CDCA2, TGFBI, BPGM, SFT2D2, PPP1R26, PARP1, PNPO, SPPL3, GTPBP8, METTL26, PGP, SLC38A9, WDR76, ARHGAP12, CEP192, RCOR3, FANCE, TMEM50B, IFT140, DNAJB14, ETV1, RAD51B, PLEKHG3, ZNF3, HIBCH, NCAPH2, PHKA1, NDUFAF4, MAP4K1, ACAD8, SLC35E2B, NOS1, UNC5B, KLHL30, BAMBI, GALNT11, NDST3, NR2F6, ARHGAP27, RBFA, TEF, ADCK1, VAMP1, SRPK1, NUDT7, MRPL18, EPB41L5, LRRC17, DTYMK, AGT, KIF22, CD53, GARNL3, NECAB3, TBC1D8, TNRC6B, PTPRO, DGKZ, NDUFV2, IFT46, RNASEH2B, CAMK2A, GPBP1L1, TCF12, EMILIN1, TMEM204, DNAAF2, B3GNT3, UBXN2B, IRF2BP1, HDAC5, ELANE, BMF, YPEL2, CLCC1, FUCA2, ZGRF1, PHLDB1, PBX2, BRCA1, SREBF1, WDR18, NOSTRIN, AATF, PIK3C3, TICAM2, TJP3, ARID1B, MRPS35, VPS33B, MAFA, PLPPR2, AP5M1, TMEM51, CIC, PXK, POLR2E, CDK5, DMXL2, NLN, SUDS3, ADGRL2, PRRC1, ICOS, INTS10, HCN2, OSCP1, SSH2, PCDHGA1, LMAN2, RAB31, TERF1, DDX42, ZFP69, PKD2, AGBL5, CDKN1B, CARS2, CCDC112, ZFAND6, RNASE4, UBE2T, PYGB, AQP11, IDE, SPATA33, TMEM259, ABHD17A, CCNF, SAP130, PARN, CDK2, LAPTM5, NUDT19, GTPBP3, PITPNC1, NDUFAF7, NOL4L, CENPM, HDDC2, ZBTB12, EML4, EEF2K, CCNE1, PIGO, ULBP1, HLTF, PTMS, MRPS12, SMO, BATF3, GNA15, POLR3K, IFFO1, CASKIN2, ACRBP, DYRK3, SLC16A12, PCDHGA9, MON2, MOK, NEK9, PTOV1, GRK2, ANKRD28, PIGB, DDN, CCDC38, ADGRL1, RHOBTB1, PCDHGB6, HMG20A, CASP8AP2, HRH1, NRP1, FANCG, AKR1B10, TNS4, SREK1IP1, POLR2J, CFAP20, JAG2, THAP11, RFX3, NEK4, TMEM50A, CIRBP, BDH1, PAF1, TXNDC15, CFAP74, PRKRA, SORL1, MAZ, GIT1, LRR1, MTMR4, MLEC, ALKBH7, NANS, RDH10, ZFTRAF1, ATPAF2, AP2A2, PFAS, MORN1, NCBP3, KLHL36, SCO1, AUH, TADA2A, MCM8, RNF26, DNAJC9, NELFCD, AHDC1, EGR3, ANKRD26, MFSD6, UROS, CEBPZOS, DOK3, NDUFS7, IFI30, RHNO1, MRPL34, RFC2, MZT1, DGCR2, SCRN3, PIGX, FIG4, NRCAM, TBCK, MPV17L2, PBXIP1, INSR, ITGB5, SESN1, NPHP4, NAGA, POLD1, HAGHL, MYZAP, CCPG1, BCL9L, MSRB1, ETFBKMT, MBOAT7, IFT122, N4BP2L1, PWWP2A, ZMYND19, MYBL2, WNT10B, INPP5J, TBL2, BORCS8, IRAG2, XPA, AKAP7, ABCA6, BRD3, TRIM28, DPAGT1, CHAF1B, DAG1, POLG2, CCDC117, MED22, PCDHGB5, LZTS2, HNRNPL, SLC35G1, ZKSCAN1, RIN1, CAPN9, TAB1, GOLM1, ITPA, NEURL1B, IL33R, NDUFV3, AARS2, TM2D3, COX14, CPOX, RPGRIP1L, CENATAC, ALDH3A2, SMAD7, FBXO10, L2HGDH, TRIM62, UQCC3, SPTBN4, EIF4E3, EPS8L2, AIFM1, FUNDC1, SLC10A7, HOOK3, LSM2, GAK, SKA3, COQ2, NFATC2IP, KLHL25, RPUSD3, KCTD2, BSCL2, TPCN1, TRUB1, MAVS, SH3PXD2A, NT5DC2, ATP1A3, USP19, RCSD1, FHOD1, PAICS, EPHB4, C1QC, BORCS6, SCFD2, PCDHGA3, TCHP, SLC35H1, CTNND2, PDS5B, DBP, SNX2, SEC22C, MLLT10, KHSRP, RFK, FCGRT, HPCAL1, RFLNB, ABHD18, DOLK, MED25, FMC1, SBK1, ITPR3, TOB1, DCTPP1, TPRN, GYPC, PRIM2, IMPA2, PTPA, HHAT, POLE2, TLR8, SLC2A8, AGO4, EIF2AK1, SH2B1, PLD4, TUBE1, FAAP100, ZKSCAN8, DTD1, KIF7, USP37, PLXDC1, MYBPC1, MTX1, LPIN1, IRF4, TBC1D2, CLGN, PRPSAP2, CEP57L1, POC1A, HARBI1, UEVLD, USP28, TIGD5, CSAD, TMX2, SMIM12, MCM7, DCAF7, SEL1L, CENPN, COQ6, CKS1B, CRTC1, MTMR3, CBFA2T3, PIK3R4, STK4, KCNN4, CARF, HID1, ARMC1, CUX1, FAM76B, HMGXB4, SLC26A11, BAP1, PRIM1, FBXW5, GNAI2, AP4M1, EXD1, CDCA3, FBXL20, MAF, RSRC1, AGBL3, YEATS2, MLST8, LHX1, GFOD1, VRK3, PDF, CEBPA, RGS7BP, CDT1, SPAG4, AMHR2, RPA1, DDX11, ZC2HC1A, TADA3, UROD, NPAT, MRPS2, PGGT1B, PTS, THBD, MAN2A2, UBTF, ACOT2, SIPA1, EFNA1, NEIL1, ATAD2B, TRABD2B, POLA2, PHC1, ZNF32, ZBTB44, EXTL1, FOXM1, IFNLR1, ROGDI, PHF20, SPAG5, SMAD1, NECAP2, TIMM17B, RNASEH2A, HAUS8, TOX2, HLX, SLC35F3, TTLL12, PSD3, SLC37A2, NXN, TBC1D8B, UPRT, PRADC1, LY86, DCAF17, TBL1XR1, EXOC3L2, EBP, MGST1, SIGIRR, NCAPH, SDHD, RNF167, AGGF1, CEP131, PCIF1, PIDD1, TLE3, CBR1, ABHD8, MSTO1, CPED1, CCDC142, C1GALT1, IFT56, TM9SF1, ACAP1, FAHD1, MLH1, SNX24, PNKP, PRKACB, MRM2, IDH2, PRRG1, SMPD3, EOGT, KCNE3, BRMS1L, CREBRF, HDAC9, ATN1, AACS, BLVRA, WRAP73, PRCC, BUB1B, CPT1A, CTDSPL2, DNPH1, ELP6, TFEB, FBXO32, E2F8, TONSL, COG7, YIPF3, MYCBP, PAOX, RHOT2, B3GALNT1, TYMS, SPSB3, ILKAP, KATNB1, GALNT12, NEMP2, FAM227A, TEP1, COMT, FEN1, TRIM63, NIPAL3, NFATC1, ZFYVE9, MAGED1, CLASP2, EXOSC8, SNX14, RIDA, S100PBP, POP5, MICAL1, MAPK14, ATP5F1C, TCTN3, GINS1, EPHB2, SLMAP, NT5C, NUDCD3, RTN4R, PCYT2, ALKBH4, ZBTB8A, HADH, FUT7, CDC6, MCM4, KAT6B, UQCC1, PARPBP, DTD2, UNG, METTL4, CCDC181, RNF44, HAUS5, VGLL4, GCNT1, ABCB7, FGF11, SNRNP40, APOBEC1, PMS1, DDI2, LMAN2L, FTO, DGCR8, LRRK1, CTSF, PPCS, WDR73, RNF138, MPRIP, BAZ2A, MRM1, TRIM37, WEE1, NCAPD3, RPGRIP1, RNASEL, HK1, LRRCC1, PLEKHG5, CRAT, EHMT2, CDCA5, TNS1, RAD54L, ALDH6A1, SULF2, HSD17B14, COA8, EZH2, GNPDA1, DPP8, ANKRD54, NUDT22, HEY1, HSF4, PDPR, TREML1, MRPL2, MXD4, CFAP126, PCDHGA6, INTS1, OXR1, TFAP2A, ARRDC2, IFT27, ANKRD44, PHKA2, LRRC1, PKP2, TSEN34, FAABTP, THRA, PLXNA3, PURA, MR1, EFNA2, FGF13, RXRB, RAD51D, ARHGEF40, SMPD4, TPGS1, FAM32A, GALT, PPM1J, FAM117B, NCAPG, ARF3, MBLAC2, DCAF4, PCDHGA5, GNB5, HDAC10, BRD8, TRAM1, DSTYK, DENND3, PCDHGA12, UGDH, MADD, ENTPD6, SLC29A3, RNF216, ATXN7L2, DMPK, RPP25L, SUSD3, IQGAP2, ODAD4, RGS9BP, TMCC3, HEXD, TPH2, PNISR, ARL15, BIRC2, SPATA7, SLC25A10, LRP5, CAPN5, PLCG1, SNX8, PRP4K, STAT6, CD200R1, MIA3, SRL, RUNX2, PPIP5K1, LYRM9, MRPS23, ERC1, ZBED3, FOXO4, SMIM14, CHEK2, ISYNA1, THNSL1, NUMBL, DCHS1, RNF187, TOMM40L, FANCB, CCDC191, GOLPH3L, XPR1, KNSTRN, CASP9, RNPEPL1, G6PC3, AMER1, SLC8A2, TADA1, CCSAP, TSC22D4, TSPAN32, PFKM, CMSS1, MAD1L1, STX17, AHR, CBX2, BCLAF1, CEP55, AMIGO1, SORD, HOXA5, FN3KRP, AICDA, ULK1, CCDC74A, CAPN1, LRGUK, KNL1, FLI1, KIZ, GTF2H2, PRDM15, MRPL43, SART3, PMM1, NFAM1, GTF3C1, TNK2, RFX2, MDC1, FADS1, STAT5A, HIRA, ANAPC4, KATNAL2, THBS3, FLAD1, BAHCC1, PCDHGB4, RAD51C, SHCBP1L, NUF2, TST, PPM1E, BRAT1, DNAH6, CSPP1, OSGEP, NELFB, SLC37A4, TUBGCP4, CCNB2, PRAM1, CENPH, CCDC85C, CORO7, ZFYVE28, PAIP2, SKIC2, CCAR2, FANCI, CSNK1G2, CDPF1, COMMD7, NSUN6, ENG, ADSS1, OLFM1, FBXO21, ADD3, PCDHGC5, NDRG3, ATG9B, PAQR4, MB21D2, SLC38A12, UBR2, NXF1, DEF8, ZNF740, CUL7, GPR157, LRRC20, PAX3, LMNB2, CHN2, DYNC2I2, FBXO3, ABCD1, EEPD1, TAMALIN, ADAT1, ZDHHC8, KMO, SSBP2, OLFML3, TMEM144, HAUS2, NTPCR, MOSPD1, STK16, GEN1, CTDSPL, ABCC3, HMGB3, ABCC8, VIPR1, TRADD, ZNF467, TANGO2, GDA, TMEM186, COQ9, PALD1, BARD1, DHDH, THRAP3, B3GNT9, TIPE1, NIPSNAP1, SPEF2, TSLIG3C, POLR3GL, SS18, PCDHGA10, PPOX, HMGN5, SLC6A17, SLC17A5, LMBR1L, ACCS, GLIS3, GSTO1, KLHL38, GDF11, CCDC92, STARD9, MCEE, ZBTB45, AP1B1, TDP2, NEK6, KCNAB3, AXIN1, ATM, SENP8, ANKRD23, RELL1, FARS2, RFC4, SNAP47, POLI, ZFYVE19, POLD4, CARD11, SACM1L, BPNT1, LUC7L2, NLRP10, KYNU, GTPBP1, SRCIN1, COLEC12, RECQL, ADARB1, MAP3K12, NANOS1, RCBTB2, LIMK2, TFDP2, TMEM158, AIM2, FCHO2, ZFP28, RBFOX2, DDX28, PANK1, NUDT14, ZNF2, ASPNAT, ALDH4A1, GPX4, CD46, UNC119, USP49, CENPL, FDXR, GLOD4, MMD, TIMELESS, PSKH1, SIRT4, UCP2, PCMTD1, LMBR1, BIVM, RPAP1, VPS9D1, FANCD2, B3GALT4, INTS7, ATAD5, BCKDK, CNPY3, POLR1C, ECHDC1, PGAP1, MGME1, PARVB, LRRC14B, VIPAS39, HSBP1, ADCY7, INPPL1, ESCO1, CNR2, TPGS2, ZMYM1, TLX1, NUDT16L1, ARHGEF11, SRPK2, MLPH, TMEM9, PLEKHF1, PRKACA, TFAP4, PSTK, QTGAL, ACP6, SLC46A1, THAP3, ZBED5, NCK2, RPA3, KCNB1, SGSM2, EXOSC7, IDH3B, RASSF7, RFNG, PPP2R5D, NR2C1, RNF166, SHF, ZNF326, MPV17, MRPS34, PDIK1L, PTCD2, SPACA9, BCAT2, PIANP, FAM131A, TSLIG1, HACL1, CDC123, PCYOX1L, ECT2, CGN, THEM6, TMEM143, CDCA7, KAT7, NUP133, RWDD2A, SHC4, N4BP3, MAN2B1, CPPED1, VEGFB, QPCTL, NFIA, NME7, GLUL, RABEPK, USP20, GPAM, APOE, FCHSD1, CHMP6, EFR3B, RPRD1B, MIPOL1, MAEA, AAGAB, PIP5K1C, NUP210, NMNAT3, STIM1, GID4, RFC5, ARB2A, DTX1, ZMYND8, DFFB, MRPS9, SLC50A1, ASH2L, TMEM223, AFAP1, SLC32A1, BBS9, TLCD1, CXCL14, SNX13, SLC16A1, CBX7, POLD3, SPR, CRIP2, CRYL1, SFI1, CCNA2, SAPCD2, KLHL33, SLC2A4, GBA2, OPA1, TIPE2, WDR5, HDAC8, EXTL3, ARHGEF4, RABL6, KIFC3, PKNOX1, FFAR4, CHD6, VWA8, RETSAT, AK3, G2E3, FRAT2, ZNHIT2, MAP4K2, PPP1R8, CDCA7L, PKD1, CNNM3, FAM78A, CISD1, SMYD4, RALBP1, IRAK1BP1, SASH3, CDK5RAP3, DCAF5, CCDC61, MRGPRE, CDS2, ARMC2, HTRA3, CAMK2N2, DOK4, XK, NEIL3, CRTC3, MTUS1, KCNA3, SLAMF6, AVPI1, ARSG, WDFY4, RASAL1, TIMM22, CNST, ETAA1, DOCK2, CCDC57, ZMYM2, CCDC167, MAGI1, WDPCP, TSNAX, SMARCA2, PCGF2, KLHL9, MGST2, ENTPD1, CASP3, KIF26B, LIG1, USP2, ZFPM1, ACTR3B, CDADC1, FBXO48, EMILIN2, CHAF1A, RAB3A, POLG, EGFL7, JMJD8, PPP1R16A, MIS18A, NUDT16, SIGMAR1, TTC39A, DPY19L4, SLC24A3, RBM38, DEDD2, FOXO6, E2F1, ZNF569, CHD9, SLC38A10, WHRN, PHACTR4, HMX2, PDLIM2, NCAPD2, CEP89, XRCC1, FADS6, SH3GLB2, RB1, HP1BP3, NEMP1, GIPC1, ATAD3A, SERPINF1, PCDHGA8, MTA1, PLA2G4C, PCNA, TTC14, ALG5, SLC68A1, INTS3, LRRC73, ALKBH8, CASP6, ASAP1, PLXNB2, RECQL5, TMEM106B, FAM53A, CAND1, TRABD, C1QA, SLC9A5, CTDSP2, ELP2, FANCA, KSR2, TRAF3IP3, NRDE2, S1PR1, CD300LG, SBF1, ACTR5, NMT2, SLC6A6, ANG, CBFA2T2, MAD2L1, TSEN2, RNF130, DPP3, KIF18A, DCAF12, PXMP4, PCDHGA2, ASXL1, PCDHGA11, ZFP41, NFIX, FRYL, GNB1L, ETV5, CCL24, KBTBD4, MRS2, PCDHGB2, ARHGEF18, DENND2C, PARVG, LUZP1, AP5S1, UXS1, ACADS, NDUFA5, ZBTB16, TMEM87A, MED23, SLC43A2, CNNM2, TMEM191C, ECSIT, TRAPPC12, ICA1, KLHL22, CREB1, NRBP1, PCDHGA7, MED20, CAMK1, MRPL42, GPR155, INPP5D, ARFGEF3, HFE, PDK1, RPRD2, ARHGEF10L, NPRL2, BTRC, PCNT, ZDHHC9, LTA4H, PCDHGB1, TNFRSF13B, SLC29A2, GALK2, SIK1, IFT172, LENG8, TESK2, ZBTB14, PTGES2, ELOVL7, ALS2CL, PROSER3, ATRX, FAM53B, PANK4, SERINC3, ANKS3, GLMN, ATP6V0A2, CBX8, SLC25A23, ST6GALNAC6, TSPAN14, CD86, E2F2, TLK1, NDOR1, PDCL, ASB4, EXOC7, FES, HOXA1, POLH, EFCAB11, MYOM3, SLC25A36, USF3, MEIS1, BRIP1, STIL, ADRB2, ZER1, ATG101, SSNA1, YKT6, DPY30, CHEK1, PTPN18, DEPDC5, LRRC75A, CLYBL, USP21, DNAJA3, FTSJ1, DGKG, TBC1D16, TTC38, MKS1, RAD54B, PARD6A, PWWP2B, PINK1, CARD6, PCGF6, KYAT1, CREB3L1, INTS6L, ID1, RPUSD1, UBR1, MLYCD, ZC3H3, GMNN, HELZ, IPMK, POU4F1, RARA, HACD4, TRMT11, ANKRD10, DUSP18, METTL18, KLC4, XPNPEP3, SLC25A51, MAP2K6, HTRA2, SAE1, IFT81, ZFC3H1, UBR7, CBX3, PI4KA, CBY1, TSPYL4, ECHS1, MAP3K13, PEX26, INPP5E, GTF2IRD1, ITGAV, ERI2, GLI1, STMN1, CAPN10, HAAO, SLC46A3, ADGB, NUP43, MEAF6, EMC8, TUSC3, MEIS3, ZBTB46, TGIF2, SLC13A3, PIGH, FGD2, CEP72, MSI1, DYNC2I1, MAGEF1, PASK, LMTK1, CCDC171, SCAMP2, MXI1, SGSH, SH2B2, CHD4, HECTD3, DEPTOR, MIGA2, KDSR, FBXO5, FAM234B, ADCY3, PGBD5, VDR, PRKAG1, CLEC10A, ACOX3, CAMKMT, RRM1, POMT2, USP48, TNNI2, CYTIP, NAV1, TCF3, ZDHHC14, FAM216A, FBXL6, NUDT12, CHMP1A, ARL16, GPALPP1, TMEM86A, ANKLE1, CENPF, EI24, LPAR5, SNAPIN, ZAN, H1-0, CCDC148, BTK, MKI67, EMP1, CLPX, CNPY4, SYNGR1, MAST3, POC1B, NADK2, IGFBP4, RNFT2, KIF2C, SMIM13, FBXL18, EIF1AD, MYO1F, HNRNPR, RFXANK, APEH, MEX3A, CDAN1, PRPF4, DLX1, CTNNBIP1, CEP128, SEC14L1, SGSM3, SMARCD2, GMPR, SAXO6, MUTYH, SLC2A9, SUCLG1, HEATR5B, SCRN2, MBLAC1, MSL3, INPP5A, SLC5A6, TTC5, MIB1, CASP2, NAA40, AARSD1, EIF4ENIF1, PRDX6, CNTROB, EEF2KMT, ANKRA2, HES1, PRR5, OGG1, CIZ1, SSH1, CDC7, NQO2, LRRC45, PIK3IP1, CCDC28B, TICRR, OPHN1, CERT1, LFNG, HIP1, MAP3K3, OSBPL9, ATP6V1G1, GCDH, COQ10A, PRPS2, NVL, SMG6, POLK, CKAP2, CTSH, SSBP4, DHX35, TBC1D32, RAI1, PRKAR2B, MXD3, NMRAL1, TMEM238, PAXBP1, PSAP, RAD51AP1, NASP, KLHL3, POLR3H, PADI3, METRN, DDHD1, TBC1D31, SIAE, PSMG2, PCSK4, R3HDM4, CALHM2, PHYHD1, CENPO, RPA2, RNF144B, WBP1, CCDC34, R3HDM1, XPC, POLRMT, CEP78, TMEM62, CABIN1, ALG10B, SCRIB, MMS22L, ENO3, SYNRG, ETHE1, GDPD3, DIDO1, GTF3A, SOX4, CADM1, BCL2L12, USP30, VARS2, TMEM81, ARHGAP4, GCLC, RAB3IL1, HHEX, PYCR3, RAB40C, RPUSD2, DNAJC15, RP9, GPS2, TAMM41, HEBP1, TRPV4, GPR19, BOLA1, NUMA1, TIA1, SLC66A3, XRCC6, COG5, HOMEZ, CEP164, UBE4B, RECQL4, ADAMTS17, OARD1, CDKN2AIP, C2CD3, IFT80, EPM2AIP1, OSBPL7, CYP51A1, HDDC3, SLC30A5, TTF2, TMEM218, MPPE1, MMAB, HAGH, MRPL12, CACNA1G, CLN6, AFMID, FBXO9, TTYH3, DCPS, METTL17, STXBP4, HSPB6, C2CD2L, PKIB, WBP1L, COQ8B, NDUFS3, EXO5, HMBS, CYB561D1, LIPT1, ARL5A, GALC, CALCOCO1, HSPA14, RFWD3, ZNF76, TYSND1, ADGRG1, IFT74, CCNO, PSME3IP1, SUGP2, RFC1, TCF4, FNDC10, TMEM106C, UCK1, MANEA, ABHD2, RHOBTB2, NXPE3, TMEM129, RAC3, U2SURP, TRAIP, EPAS1, OCEL1, GPR65, CEP152, SNX21, SLC25A15, D2HGDH, TPRA1, SEPSECS, TNFSF13B, PHF21B, SFXN1, BRD1, RGS11, SARM1, ATG2A, ZNF106, IER5L, OGFOD2, UHRF1, ABHD12, ARL3, NDUFB10, ABCA3, RAB29, TMC6, RIF1, CCNG1, MLXIPL, VANGL2, KLF4, RBM10, USF2, TBC1D17, ERP29, SCARB1, MRPL28, SAMD1, PTPN6, SLC9A9, DOCK1, CMBL, IRX5, TUSC2, ECHDC3, COG2, BCL9, PAN3, XPO7, GAS2, MEX3B, OSBPL2, SLF1, TMTC4, HSD17B10, ORAI3, HMG20B, TMEM41A, USP46, RSF1, CDK14, RERE, RRM2, DENND6A, IRF8, SPPL2B, NPHP3, TMEM216, RGS14, KIF24, RAP1GAP, TBC1D14, DHX57, MAF1, PTK2, TUBGCP2, KHK, P3H3, TMPO, NCAPG2, AKAP8L, IRAK4, CREBZF, FAN1, ZRANB3, BPHL, MYO18A, ABHD14B, NINL, ACVRL1, GAB3, POLL, PLEKHM1, CD33, EFNB1, LPCAT4, FERMT3, SKA2, PRKAG2, GALNT10, ETFDH, NRM, TSSC4, RWDD2B, DNMT1, ERI1, TCEANC2, ZBTB38, ACVR2B, FRY, MRPL14, BBOF1, INPP4A, PYGO2, PIP4K2B, NSL1, GPR180, ARHGAP39, KAZALD1, EPS8, METTL8, DPH7, IGF2BP3, SDCCAG8, SMTN, FRMD4B, CNOT10, PEX11B, YDJC, SETD6, WDR45, YPEL3, PTGS1, CTNS, NUDT1, OIP5, P3H1, PJA1, SIPA1L1, ZDHHC1, USP33, ARL6IP5, PCDHGC4, HPSE, RASA3, PALB2, KIF11, GEMIN4, SLC25A45, DHRS7, CEP44, ASPM, DAP3, BORA, SH3BGRL2, ACADM, IFNGR1, PPAT, ZHX3, LTC4S, CIT, TRAPPC5, ABCA9, LMNB1, STARD8, SENP7, GRK6, GRAMD4, LSM7, ARID4B, SNAPC2, AK8, RAB11FIP4, B4GAT1, STAT5B, ALG6, ZKSCAN3, TSPYL1, MRPL49, CBFB, B4GALNT1, FBF1, RFX1, FSBP, ZNF692, ZNF22, DEK, TOE1, HSCB, NCOR2, TUBGCP3, CENPQ, MRPL41, CROCC, FBLIM1, MYADML2, ARMC10, ABCC10, HMGB1, ZFP36L1, CXXC5, ASB10, EID1, SRBD1, SCMH1, CDC37L1, PRKDC, MIS18BP1, TTC27, VMAC, ITPKB, PPM1F, MCM3, TAF4, ABI2, NAA20, TIMM21, ORC5, NSDHL, DGKI, SLC25A42, GPR146, PEX1, KBTBD11, AGAP3, HYCC1, TDP1, SAP30L, DHRS13, COASY, RTN4IP1, RNPEP, CNOT8, EHMT1, REEP6, AURKB, MFNG, ASRGL1, METAP1D, RMND5B, SPC24, TRERF1, TRMT10B, WWP1, HNRNPUL1, LBH, TCEA2, CDC45, CYB5R5, OGDHL, HAUS4, OXNAD1, DGKQ, VPS26B, VKORC1L1, CDK2AP2, TMIE, SHPRH, C2CD5, CCDC14, CENPK, DECR2, RANBP6, MED16, MPG, BBS12, PHKB, EVI2B, ENKD1, REPS2, NAALADL1, PPM1M, SLC35B2, ASF1B, TMEM59, TK1, ERCC2, ATRAID, ACAA2, EML3, RTKN, CLUH, ZMYM3, CFAP97, WDR19, DNA2, CBX4, ULK2, PIK3CD, JMJD7, EXT2, PPP2R5C, DUT, TMEM38A, XPO1, CEP57, NICN1, RAD51, GAMT, PCDHGA4, FAM114A1, CTNNAL1, RAB28, SUV39H1, DENND1A, SPC25, NSUN5, REV3L, NCBP2, MED17, SCLT1, ARF4, GPR162, INPP5K, KCNH2, PDCL3, CASK, PAIP1, LIMK1, LINS1, LDB1, HPS3, SCAMP5, SPIRE2, PPIL1, MRPL24, LCLAT1, FBXL8, ESCO2, NECTIN1, SPART, ATOH8, UBE2D1, NFS1, POMT1, PHF21A, PPP1R13B, TARBP1, PPP3CA, MTHFSD, PEX19, PDCD4, TCF19, ACACA, KMT5C, ABI3, NR0B2, DOCK3, ECH1, NEXN, TK2, TRMT2B, CERCAM, ZNRF3, SH3BP5L, EPHX1, ZCCHC24, PIP4K2A, ERI3, NME4, TMEM119, EEFSEC, LDLRAD3, CYTH1, TNFRSF11A, ERCC5, NEFH, SCN4A, PDHX, ARID2, IGSF9B, PDZD2, KCNAB2, INTS9, TAF1C, ADCK2, MDP1, GPSM2, CFH, WDFY2, PLPPR3, HAUS1, VPS13B, SAMM50, SLC39A3, XAB2, PIAS3, CENPA, PHLDB3, LAT2, IL18RAP, PPIH, SRSF4, MRPS24, TLE4, MCM2, MBIP, TECR, HS2ST1, SAMD10, ADAMTS10, FBXW2, DALRD3, RACGAP1, ABTB1, RBM43, RPAIN, CEP250, RASGRP4, GPATCH8, DARS2, LRRC39, RAD1, HELLS, CTDSP1, ZC3HAV1L, INPP4B, RHEBL1, LYL1, INF2, GLT8D1, CCDC127, HSPB7, SYNGAP1, SMC3, ELOVL6, DHX9, TFB2M, CENPU, SLC36A2, ARRB1, RMDN1, SLC36A1, MEF2C, DNMT3B, TBC1D30, SERTAD3, LHX2, INO80B, ANAPC1, TMEM161B, AK1, LRIG3, TMEM242, CELF2, TEC, UPF3B, CD28, TIAM2, PUS7, MEIS2, NFATC2, PATZ1, FMN1, SOX12, SDHC, SHC1, ELMOD3, GNA11, ALOX5AP, PAQR7, ZBTB7B, CAMK1D, ENGASE, CRADD, POLE, GGN, EXO1, LRRC14, STRADB, ABHD15, XXYLT1, CARD9, SSH3, RTN4RL1, FBXW4, XYLT1, GCC2, DHX40, SIVA1, SPOUT1, LZTR1, ING4, SERPINA12, GPSM3, GRAMD1A, TEX9, ITPRIPL1, NABP2, IQCE, EPHA2, KLHL42, FOXD2, RUBCNL, PKDCC, PLD1, ABCD2, MTHFD1, NIPBL, TWF2, RAF1, TMUB2, RBCK1, SWSAP1, CDKN2C, ATP9A, SGPL1, PTGR2, MIER1, WIPF3, GLRX2, JMY, ATP13A2, TMEM268, MCCC2, RAPGEFL1, ITM2C, TCF7L2, EZH1, ADCY6, TXNDC5, CYB561, LRRC27, NSMCE4A, EPG5, NAA60, CCND3, HGH1, PYROXD2, FAM234A, AASDH, GRK5, NAA10, EME1, NPTN, DTL, FKBP7, COPS4, PAPSS1, ALG2, SLC12A2, ATXN10, DFFA, TAF6, DEAF1, PIGM, GINS2, SRD5A1, MCM5, IL17RA, IGF1R, MNS1, ABHD14A, PSRC1, KCTD18, PEX10, PARS2, TMEM94, ZFAND1, VASH2, PSMD9, S100A4, TLE1, MRPS26, BIN2, CCDC51, FBXO8, HDAC6, CCDC80, ATE1, CHST10, KIF20B, TUBGCP6, ARRDC1, DAGLB, ARHGEF25, POLD2, ASB11, TPD52L2, GPRC5C, B9D2, PDE4D, PPM1D, UBQLN4, TRIM65, FZD7, B3GNT8, MSRB2, CRYZ, PLEKHA5, DOCK8, USF1, SNX29, WDR62, BIRC5, UBXN7, VMA22, RNF150, HDAC4, MZF1, STK36, MKNK2, HARS2, EYA4, FBXL14, FAM89B, SFXN5, SIRT3, PLCD1, HEATR5A, UPF2, AAAS, CBX5, WDR90, ARHGAP9, ACAD11, TMEM164, BCL7A, TRIM33, PLOD1, ADPRS, SPICE1, DNAL4, ZIK1, ANKRD9, TAOK2, DEXI, FRAT1, SMARCC2, ESPNL, MAT2B, BAIAP2L2, SHARPIN, ADGRG3, GNG7, CD2, INTS5, CTC1, FBXL17, MAN1C1, DGAT1, BTBD6, XYLB, CYTH3, RIC1, PPIL2, DHX34, SFXN3, RXRA, ATXN3, FIGNL1, MVB12B, CAPN3, OXSM, DHFR, VPS4A, EPS15, ALDH9A1, LETMD1, PCDHGB7, ALDOA, BBS1, RNF157, PAXIP1, GTF2IRD2, CCDC157, POMGNT2, RMI2, ABCB8, AUNIP, CFAP36, GNPAT, NUP85, RUSC1, TRAF7, BZW2, PODNL1, RPAP3, TM6SF1, CENPI, ORAI2, GADD45GIP1, CEP19, ANKRD13D, PRR12, UBAC1, FNBP1, GNPDA2, SFMBT2, SELENBP1, SHKBP1, TIFAB, SYNPO, POLE3, MBNL1, RAPSN, ASCC1, XRCC2, SIRT7, PMF1, DSCC1, NNT, TSPAN3, APEX1, CYP27A1, HELB, NEIL2, AMACR, XRCC3, FAAH, UNC13A, OCSTAMP, MTRF1L, DESI1, TTK, NTAN1, TPMT, SIN3A, SZT2, KLHDC2, TLN2, TLE6, MRPS27, KLHL24, ASPH, GINS4, KIF15, CNTD1, TMEM177, CBX6, CLSPN, HAUS3, IFT38, CUTA, STAB2, COPG2, TNRC6C, CCDC85B, ITPKA, FAM185A, PPP6R2, DZIP3, DOCK9, GTF2I, TNFRSF18, SAC3D1, FKBP2, TMEM40, MARS2, BRF1, SMIM20, CDK20, ASB13, SLC41A3, MTFP1, FAM162A, HSPA2, PIK3R2, BIN3, BCKDHA, FAM120C, SMYD3, TTLL4, SASS6, SLC9A7, PNPLA7, MDH1

Column: 41420_2025_2295_MOESM5_ESM.xlsx-aged_LPS_BV-2_vs_human_downreg-human_mouse
Genes (411): FAM3C, PGRMC2, SETX, SMARCC1, ZBTB33, ZBTB39, RGS10, NR2C2, MYL12B, STX2, ARHGAP19, LGMN, NRIP1, IRS2, FOSB, KIF13B, MAML2, MEF2A, ST8SIA4, KLF2, ACSL3, RBL2, POLA1, TWSG1, RCOR1, NEK8, ARL4A, DENND4C, KIFAP3, NR4A2, PHTF1, ZKSCAN5, CCP110, EGLN1, CERK, ARRDC3, BAZ1B, KHNYN, PSIP1, ANKLE2, ATAD2, SPAST, EPB41, HSDL2, LPL, ARPC5L, CHML, KLHL6, ZBTB2, DCTN6, SIK2, PHLPP2, DUSP6, KIF13A, RAD21, JARID2, MRC1, CAPN7, HPGDS, MAPKAPK3, PTPRA, EIF4EBP2, CEP68, ATOSA, PDE7A, ADAM10, DNAJB1, DAB2, VPS13C, RFX7, SP4, KDM2B, TFAM, NAA35, SETD2, RPS6KA3, SIPA1L2, TAF1, GNPTAB, KIF16B, RTTN, RMND5A, EIF2AK4, CMC2, SMC6, CEBPZ, FGD4, MTR, AKT3, TREM2, KDM3B, FBXL3, TRIM24, P2RY13, STARD7, URI1, NIPA1, PHF6, KIF21B, MAP3K5, SNX25, RASGRP3, IPCEF1, STRN, SPIN1, TBC1D12, SLBP, SOS1, TMEM107, DENND4A, MSH6, ADNP, SLK, LANCL1, RCAN3, WRN, NME3, ANKMY2, KDM1A, IPO8, LMLN, RAP2B, ARFGEF2, SP3, BTBD1, LTN1, N4BP2, UBE2E3, DYNLL2, TOP2B, ZMYM4, RBAK, MAN2A1, PRUNE2, F2R, IGIP, RRAGD, SNRK, FKBP5, PITHD1, KIF2A, CROT, GNE, PRKCI, LNPEP, DEPDC7, TOMM34, CD84, ATXN1L, SPTSSA, TEX2, ZFAND4, CD83, MSH3, RNF103, BLTP3A, CTCF, NACC2, RRP36, TXLNG, PLXNC1, GPD1L, PRKCH, TEX261, MAFB, NCOA2, PIAS2, PNPLA8, WDR35, ATF6, NDRG1, RB1CC1, SLC9A6, RASL11B, PPIL4, MYLIP, CEP97, SACS, TIMP2, SMAP2, SEPHS2, STXBP5, TCP11L2, TTC33, ZW10, SMAD3, WDR82, BRWD3, RAP2A, CXCR4, LRRC40, TMEM127, PARG, B4GALT1, MKRN2, CCNG2, SCP2, CCDC6, GATC, SOCS4, RASAL2, VRK1, MTCH1, MCM6, TMF1, SNX9, SUZ12, SCARB2, CPNE3, TFDP1, NCOA3, RNF139, PJA2, OSBPL11, RNF168, ELF2, JOSD1, NR1D2, MMP19, ELK3, SRR, TSC22D1, STAU1, TBL1X, AGL, UAP1, ACOT13, CD81, SLC8A1, MBD4, SETD7, QSER1, GABPB2, RP2, OSBP, FMNL3, SLC25A16, IFT54, UBA2, EPB41L2, DDX17, GNA12, KLF10, PIKFYVE, ZHX1, BTBD2, HMGCS1, EIF2AK3, CREBL2, RPIA, BCAS3, RIPK1, ARRB2, NAV2, LIN54, KANK2, ZFP1, ACO1, RCC2, RANBP9, OGFRL1, TDRD3, PAPOLG, DCLRE1A, AKAP11, GUF1, LMO2, PEX5, RASSF5, GLO1, NCOA1, MASTL, MAP3K1, SLC39A9, RASA1, C5AR2, ITGA6, BMPR2, RALGPS2, PGM2L1, CCNY, TERF2, AHCYL2, FOXO1, AKAP8, GPR183, ARL4C, INTS2, SLC5A3, ADIPOR2, ALMS1, CDC42EP3, NR4A1, SBF2, PHF3, TXNDC16, ACBD5, TSC22D3, LPCAT1, CHD3, TGFBR2, KIF3B, BCAR3, RGS2, TTC39B, KLHL5, SNN, DCUN1D4, SPIRE1, ELK4, NEO1, YY1, TRRAP, SKI, FGD6, RPS6KA5, TAL1, PRKAR2A, ZYG11B, GTF3C4, GATM, CDK19, PPIF, NUP50, PMS2, TMEM64, NEDD9, RAB14, ZBTB4, NEK7, KLHL15, FNBP1L, TAF5, GALNT2, ASF1A, PER3, CACNA1D, NBAS, SLC19A2, IKBIP, ERMAP, EEIG2, CLEC7A, PIK3CA, MYO5A, SOCS6, PABIR2, MCMBP, RFC3, RINT1, E2F6, TBC1D4, ASXL2, LEO1, ATP2C1, PDP1, PCYOX1, WDR26, STARD4, RSBN1L, CAMSAP1, ATG14, TMEM154, MERTK, DDX50, WDR44, IVNS1ABP, WLS, TERF2IP, ING2, DPY19L1, RASAL3, INPP5F, HABP4, NUAK1, ZBTB1, ADI1, LRRC8C, WDHD1, RASSF2, PAG1, BTBD3, TOPBP1, TLR4, GATAD2B, NUP155, UBE2G1, CD93, RBL1, DUSP7, RANBP3, ATL3, FOXJ2, RBBP5, ZMYM5, FAM120A, FAM199X, FAM168B, MSH2, UBN2, PLCL2, SENP1, POLR2B, TGFBRAP1, ZCCHC14, RBBP9, PHF2, ARHGEF6, CAMSAP2, FBRSL1, RAB3D
